Paper: PMC8669762
Gene lists read by software from the paper's tables and supplementary files (Rummagene). Names were converted to human gene symbols, whatever the organism studied; row order is not kept.

Column: nihms-1760609.nxml--Unnamed_1
Caption: some of the top predictors for the BGLMM-Int model (e.g., PanCk:CD68, PanCk:CD34) (Figure 2B–C; **Table 2**)  Top terms from BGLMM-Int models; GPBoost-extracted interactions are emphasized in boldMETSWSPanCkCD127CTLA4PanCk:CD68CD44PanCk:CD34CD68CD56CD34PanCk:CD56
Genes (7): NCAM1, CTLA4, CD68, ETV3, CD34, CD44, IL7R

Column: nihms-1760609.nxml--Unnamed_4
Genes (5): CEACAM8, CD14, GZMB, CD68, CTLA4
